Paper: PMC8057883
Source: Rummagene, which extracts columns of genes from supplementary tables. Genes are given as human symbols even where the study used another organism, and not in the table's order.

Column: 6662156.f1.docx-0-GENE
Caption: Supplementary Table 1: the sequence of the primers in the article. Supplementary Figure 1: the mRNA levels of the other oxidative stress-related genes. Apart from the expressions of SOD2 and HO-1 were detected in the liver undergoing IRI (n = 4‐5 per group), we also detected the mRNA encoding SOD1 (a) and Gpx3 (b) to investigate the underlying mechanism of antioxidant capacity of SS-31; there was no significant difference between IRI and IRI+SS-31 groups in the expression of SOD1 and Gpx3. Supplementary Figure 2: the mRNA levels of TNFα and iNOS in Raw264.7 cells after treating with LPS and SS-31. To assess the inhibitory effect of SS-31 on M1 polarization, we detected the expression of M1 markers and found that TNFα (a) and iNOS (b) showed a slight drop after treating with SS-31, but the decrease did not reach statistical significance. Supplementary Figure 3: the infiltration of neutrophil in liver tissues after treating with SS-31. To assess the infiltration of other myeloid cells, immunohistochemical analysis of MPO-positive cells was conducted; the results showed that SS-31 treatment also inhibited the infiltration of neutrophil in liver tissues after IRI. Supplementary Figure 4: the protective effect of SS-31 on hepatocytes in vitro. To assess the role of SS-31 on hepatocytes, we established a cell model in vitro. AML12 cells were exposed to hypoxia condition (1% O2, 5% CO2, and 94% N2) at 37°C for 12 h; then, the medium was changed to the normal and the cells were cultured in normal condition (5% CO2, 95% air) at 37°C for 4 h. Western blot analysis of the expression of apoptosis protein (Bax, Bcl2, caspase3, cleaved caspase3, and PARP1) and oxidative stress protein (HO-1). The results showed a mild protection of SS-31 in hepatocytes  Click here for additional data file
Genes (7): SOD2, IL6, PMP22, IL10, HMOX1, LLGL1, ACTB
